Paper: PMC2722962
Gene lists read by software from the paper's tables and supplementary files (Rummagene). Names were converted to human gene symbols, whatever the organism studied; row order is not kept.

Column: NIHMS95803-supplement-3.xls-chr8_TaqMan-Gene
Caption: alone, 11q13 alone or 8p12 and 11q13 to MCF10A (Figures 2 and 3 and **Supplementary Table 3**)
Genes (22): ADAM2, ADAM9, ADGRA2, AP3M2, ASH2L, BAG4, BRF2, DDHD2, DKK4, EIF4EBP1, FGFR1, HTRA4, IKBKB, LSM1, NSD3, PLEKHA2, PLPBP, PLPP5, RAB11FIP1, SFRP1, TACC1, UNC5D

Column: NIHMS95803-supplement-3.xls-chr11_TaqMan-Gene
Caption: alone, 11q13 alone or 8p12 and 11q13 to MCF10A (Figures 2 and 3 and **Supplementary Table 3**)
Genes (43): AIP, ALG8, ARAP1, BAD, CAPN5, CCND1, CHKA, CLNS1A, DRAP1, FADD, FGF19, FGF3, FGF4, GAB2, IGHMBP2, INPPL1, KDM2A, LRP5, LTO1, MRGPRD, MRGPRF, MYEOV, NDUFC2, NUMA1, PAK1, PHOX2A, PLEKHB1, POLD4, PPFIA1, PTPRCAP, RAD9A, RCE1, RIN1, RPS6KB2, SHANK2, SSH3, TBX10, THAP12, TPCN2, UCP3, UVRAG, WNT11, XRRA1

Column: NIHMS95803-supplement-2.xls-Tumor_chr_8-Gene; NIHMS95803-supplement-2.xls-Cell_Line_chr_8-Gene
Caption: if expression levels of genes showed significant correlation with amplification at 8p12 or 11q13 (**Supplementary Table 2**)
Genes (29): ADAM18, ADAM2, ADAM9, ADGRA2, ANK1, AP3M2, ASH2L, BAG4, BRF2, DKK4, ERLIN2, FGFR1, GINS4, GOLGA7, IDO1, IKBKB, KAT6A, LSM1, NSD3, PLAT, PLEKHA2, PLPBP, POLB, RAB11FIP1, SFRP1, STAR, TACC1, TCIM, ZMAT4

Column: NIHMS95803-supplement-2.xls-Tumor_chr_11-Gene; NIHMS95803-supplement-2.xls-Cell_Line_chr_11-Gene
Caption: if expression levels of genes showed significant correlation with amplification at 8p12 or 11q13 (**Supplementary Table 2**)
Genes (27): ALG8, ANO1, CAPN5, CCND1, CLNS1A, CPT1A, CTTN, EDIL3, EMSY, FADD, FGF3, FGF4, GAB2, GLYR1, IGHMBP2, KCTD14, LRRC32, MYO7A, NDUFC2, OMP, PAK1, PPFIA1, RSF1, SHANK2, THAP12, TSKU, WNT11
